Paper: PMC11686067
Source: Rummagene, which extracts columns of genes from supplementary tables. Genes are given as human symbols even where the study used another organism, and not in the table's order.

Column: 41467_2024_55446_MOESM1_ESM.pdf-0-LIR
Genes (9): ADAMTS19 ZNF862 IVNS1ABP TBC1D2B PEX1 RANBP6 ATXN2 JMY UBR4
